Gene lists read by software from the paper's tables and supplementary files (Rummagene). Names were converted to human gene symbols, whatever the organism studied; row order is not kept.

Genes (108): RTL1, IGF2, PPA2, IL12B, BACH2, GPT2, NOTCH4, PSMG1, OLIG3, STAT4, NOTCH2, TNFSF15, RABEP2, MOV10, IL2RA, IFI30, POU3F1, TNPO3, TSBP1, PLCL1, CNNM2, CD40, NTMT2, CMTM8, CUL2, RAB5B, RBPJ, CCDC141, OTUD3, CH25H, ZSCAN12, UBASH3A, IL17REL, GTF2IRD1, ASCC2, ERRFI1, ZBTB40, GRAMD2B, EMSY, TTC33, COG6, IL10, MLN, CTLA4, NEK6, HLA-DQA2, CTRB2, WIPI2, PRDM13, ZNF365, MICA, NR3C1, MGAT5, MAPK3, ARL4C, IL21R, CLEC16A, ANKRD55, VARS2, RNF39, STMN3, DSG4, EPS15L1, TRIM31, RSBN1, SLC29A4, ACAP1, IFTAP, LRMDA, RNLS, DRC4, MAPKAPK5, GPR35, MAP3K8, PDGFB, TRIM27, CDC37, ATP5MG, CCR6, HNF4A, SLC44A4, IL12A, INAVA, AIRE, DNAJB9, NKX2-3, HLA-DQA1, OPRL1, HLA-DPB1, WWOX, BLK, EVI5, FUT2, IKZF3, RHOH, SH2B3, HSPA1A, TNIP1, HLA-A, BSN, PTPN22, GBX1, CACHD1, HLA-C, IL2, C5, ARID5B, HLA-DRB1
Column: 6468979.f1.xlsx-S2_1-Unnamed_26

Paper: PMC12050153
